Paper: PMC5796984
Gene lists read by software from the paper's tables and supplementary files (Rummagene). Names were converted to human gene symbols, whatever the organism studied; row order is not kept.

Column: oncotarget-09-4427.nxml--Unnamed_1
Caption: by hMT-3 up-regulation using electrochemical microarray (expression heatmap is shown in Figure 2A). Table **1**  List of genes up- or down-regulated after transfection with hMT-3 or in mock cultureSymbolCSPG2ANAPC5PIAS2BMP1ASPMHADHSCCDKN2BGSTM3CENPACASP4FLJ12443SNRPBPLATDNAJB6DDX21PBEF1LDHBSEMA3BMT3PPT1HDAC2XRCC3CD47
Genes (22): CDKN2B, SNRPB, LDHB, PLAT, SEMA3B, CD47, HDAC2, BMP1, DNAJB6, GSTM3, ANAPC5, MT3, PIAS2, CASP4, VCAN, DDX21, ASPM, HADH, XRCC3, PPT1, NAMPT, CENPA
